Paper: PMC12375100
Source: Rummagene, which extracts columns of genes from supplementary tables. Genes are given as human symbols even where the study used another organism, and not in the table's order.

Column: 42003_2025_8656_MOESM5_ESM.xlsx-Fig_3E_3F-Relative_expression_of_mRNA
Genes (11): TIMP2 TIMP3 STC1 CYP19A1 MMP1 PDGFRB MMP11 MMP14 CD109 PDGFD CCN2
